Paper: PMC12770133
Source: Rummagene, which extracts columns of genes from supplementary tables. Genes are given as human symbols even where the study used another organism, and not in the table's order.

Column: 12672_2025_4207_MOESM1_ESM.xlsx-PI3K-Akt_DEGs-Unnamed_1
Genes (7): CCND1 GDNF ID1 IL7R ITGA4 KIT PRKAA2

Column: 12672_2025_4207_MOESM1_ESM.xlsx-modules_significance-MEblue
Genes (1480): AAMP AASDHPPT ABCB7 ABHD2 ABHD4 ABI3BP ABR ACADM ACAT1 ACBD5 ACOT7 ACSL4 ACSL5 ACTG1 ACTL6A ACTR3 ACTR5 ADA ADAM10 ADAM12 ADAM17 ADAM9 ADAMTS1 ADAMTS12 ADAMTS5 ADAMTSL3 ADAT1 ADD1 ADD3 ADGRA3 ADGRG6 ADGRL2 ADH5 ADNP AFAP1 AFDN AFF1 AFG2A AFTPH AGK AGPAT3 AHNAK AHR AIFM1 AKAP11 AKAP13 AKAP8 AKAP8L AKT3 ALCAM ALDH1A3 ALDH1B1 ALDH9A1 ALYREF AMD1 AMFR AMMECR1 ANKRD50 ANKRD52 ANLN ANO6 ANP32E ANXA3 ANXA5 AOX1 AP1G1 AP3B1 AP4E1 APBB2 APC APOO AQR ARAF ARB2A ARFGAP2 ARHGAP10 ARHGAP11A ARHGAP11B ARHGAP21 ARHGAP24 ARHGAP29 ARHGAP31 ARHGDIA ARHGDIB ARHGEF12 ARID5B ARL8A ARL8B ARMC6 ARMCX3 ARPC2 ARPC5 ARPP19 ARSB ASAP2 ASH1L ASNSD1 ASPM ATAD5 ATF1 ATG7 ATIC ATL3 ATP10D ATP5F1B ATP5MG ATP6AP1 ATP6AP2 ATP6V0A1 ATP6V0D1 ATP7A ATRX AUH AURKA AURKAIP1 AURKB AZIN1 B3GLCT B3GNT5 B4GALT1 B4GALT5 BACE1 BAG3 BAG4 BARD1 BBS2 BCAP31 BCAS2 BCAT1 BCL7B BCOR BDKRB1 BECN1 BFAR BGN BHLHE40 BKGD BLID BLM BLOC1S6 BLTP1 BMP1 BMP2K BMPER BMPR1A BMPR2 BNC1 BNIP2 BNIP3 BOD1 BPTF BRAP BRCA1 BRCC3 BRIP1 BRIX1 BTBD1 BTBD3 BTBD6 BUD23 C1QBP C1orf198 C3 C4orf46 C5orf22 CACNB3 CACNG4 CALD1 CALU CAMK1D CARM1 CASK CASP4 CAST CAV2 CBFB CBX5 CCDC134 CCDC80 CCDC82 CCDC86 CCDC88A CCN2 CCNA2 CCNB2 CCNI CCP110 CCSER2 CCT2 CCT4 CCT5 CCT6A CCT7 CCT8 CD109 CD164 CD24 CD82 CD9 CDC26 CDC37 CDC40 CDC42BPA CDC42SE1 CDC42SE2 CDCA2 CDCA7L CDH2 CDK14 CDK16 CDK2 CDKN2A CDR2 CENPE CENPF CENPI CENPV CEP120 CEP20 CEP57 CEP85 CEPT1 CERK CERT1 CFAP298 CFDP1 CFL1 CHAF1B CHCHD3 CHD1 CHD9 CHIC2 CHML CHP1 CHRDL1 CHST10 CHST11 CHST15 CHST2 CHST3 CHTF8 CIRBP CLASP1 CLIC3 CLMP CLN5 CLOCK CMC4 CMPK1 CNEP1R1 CNKSR2 CNOT1 CNOT7 COA3 COASY COG4 COG5 COG6 COL4A1 COL4A2 COL5A1 COL5A2 COMMD3 COMMD3-BMI1 COMMD7 COPS3 COPZ2 COQ9 CPEB2 CPEB4 CPNE2 CPNE8 CPSF1 CPSF4 CPT1A CREB1 CRIP2 CRISPLD2 CRLS1 CSNK1D CSNK1G3 CSNK2B CSRP1 CSTB CSTF1 CSTF3 CTBP1 CTDSPL CTNNA1 CTNNBL1 CTNND1 CTPS1 CTPS2 CTSL CTTN CUL4B CWC15 CWC22 CXXC5 CXorf38 CYB5D1 CYFIP1 CYLD CYP1B1 CZIB DAP DAPK1 DAZAP2 DCAKD DCBLD1 DCP2 DCTD DCTPP1 DDHD2 DDRGK1 DDT DDTL DDX1 DDX18 DDX3X DDX3Y DDX42 DDX49 DDX60L DEGS1 DEK DENND4A DENND5B DENND6A DEPDC1 DFFA DGKD DGKH DGKI DHX29 DHX35 DHX40 DIAPH2 DIAPH3 DIS3L DKK1 DMXL1 DMXL2 DNAJB11 DNAJB4 DNAJB5 DNAJB6 DNAJC1 DNAJC21 DNAJC25-GNG10 DNAJC7 DNER DOCK10 DOCK5 DOCK7 DOLPP1 DONSON DPH5 DPP8 DPYD DPYSL2 DRAM2 DRG1 DSC2 DSC3 DSEL DST DSTN DUSP14 DUSP16 DYNC1LI2 DYSF E2F7 EBNA1BP2 EBP EED EEF1D EFR3A EHD4 EI24 EIF1AY EIF2A EIF3D EIF3H EIF3J EIF4A2 EIF4E3 EIF4EBP2 EIF5B EIF6 ELF1 ELF4 ELOF1 ELOVL2 ELOVL7 ELP2 ELP5 EMB EMD EML1 ENAH ENC1 EOGT EP300 EPB41L5 EPHA4 EPHB2 ERAP2 ERBIN ERCC6L ERP29 ESCO2 ESYT1 ETV5 EXOSC3 EXOSC5 EYA1 EYA2 EYA4 EZH2 F2RL1 F8A2 FADS3 FAM114A1 FAM177A1 FAM199X FAM20B FAM3A FAM50A FAP FARSB FAT1 FAT4 FBH1 FBLIM1 FBN1 FBXL2 FBXL3 FBXL5 FBXO22 FBXO32 FBXO7 FCHO2 FEM1B FER FGD6 FGF2 FHIP1A FHL1 FHL3 FIGN FKBP5 FLI1 FLNA FLNB FMR1 FNDC3A FNIP2 FOSL2 FOXP1 FRYL FSTL3 FTH1 FTL FTO FTSJ1 FXR1 FZD6 G3BP2 G6PC3 G6PD GALNT10 GALNT2 GALNT3 GALNT7 GART GATA2 GATAD2B GATD3 GBF1 GBP1 GCLC GDI1 GET1 GFM1 GFPT2 GFRA1 GFUS GK GLCE GLDC GLG1 GLIPR1 GLIPR2 GLIS3 GLOD4 GLYR1 GNA13 GNAI1 GNG10 GNPDA1 GOLGA7 GOLIM4 GOLM2 GOLT1B GOSR2 GOT1 GPAT4 GPATCH2L GPCPD1 GPR137B GPR176 GRAMD2B GRB10 GSDME GSN GSR GTF2E1 GTF2E2 GTF2H1 GTF2I GUF1 GUK1 H1-4 H1-5 H3C12 H3C8 HACD3 HAGH HAUS3 HAUS6 HBEGF HCCS HDAC2 HDAC6 HDGFL3 HERC1 HERC2 HERC3 HEXB HHIP HIVEP1 HK1 HK2 HLA-A HLA-G HMBS HMGA1 HMOX2 HNRNPC HNRNPDL HNRNPH1 HOMER1 HOXB2 HPCAL1 HPSE HSF1 HSPA12A HSPA4L HSPA9 HSPD1 HSPG2 HTATSF1 HTRA1 HTT ICE2 ID1 ID2 IDH3G IDS IER5 IFFO2 IFITM10 IFITM2 IFRD1 IFT56 IGFBP3 IGFL1 IKZF5 IL13RA1 IL1R1 IL32 IL6ST IL7R IMP4 INHBB INIP INPP4B INPP5A INSIG1 INTS14 INTS2 INTS3 IPO9 IQCB1 IQGAP1 IQGAP3 IRAK1 IREB2 IRF2BPL IRX2 ISG20L2 ITFG1 ITGA4 ITGAV ITGB1 ITGB3 ITGBL1 ITPR2 ITPRIP IVNS1ABP JAG1 JAZF1 JMJD1C JMJD8 JOSD1 JUNB KARS1 KAT2B KAT6A KATNAL1 KATNBL1 KCTD10 KDM5B KDM5D KHDRBS3 KIAA0232 KIDINS220 KIF14 KIF23 KIF2A KIF4A KIF5B KIF5C KIRREL1 KIT KLF11 KLF6 KLF7 KLHDC3 KLHL15 KLHL42 KLHL5 KMT5B KNL1 KPNA3 KRAS KRTAP2-1 KRTAP2-3 KRTAP2-4 KRTAP4-12 KRTAP4-6 KRTAP4-9 KTI12 L1CAM LAMC2 LAMP2 LARP4 LAS1L LCLAT1 LCMT2 LDHB LDLR LDOC1 LGALS1 LGALS3 LGALS3BP LHFPL2 LHFPL6 LIN54 LIX1L LMAN1 LMAN2L LMBR1 LMCD1 LMO7 LNPEP LNX2 LONP2 LOXL1 LOXL2 LPCAT2 LPP LRBA LRP12 LRRC14 LTA4H LTBP2 LY6E LYAR LYPD6 LYPD6B MACROH2A2 MAD2L2 MAGED2 MAGI3 MAGT1 MAK16 MALSU1 MAMDC2 MAMLD1 MAP1B MAP2K1 MAP3K2 MAP3K3 MAP3K4 MAP7D3 MAPK6 MAPKAPK2 MARVELD2 MBIP MBOAT2 MBTPS1 MCAT MCL1 MCRIP1 MECP2 MED12 MED14 MED17 MED8 MEDAG MEF2A MEGF6 MEIS1 MELK MET METAP1 METAP2 MFF MFHAS1 MFSD1 MGAT4B MICAL2 MID2 MIER3 MIS18A MMGT1 MMP2 MPDU1 MPDZ MPHOSPH6 MPP1 MRC2 MRE11 MRFAP1 MRGBP MRM3 MRPL10 MRPL12 MRPL30 MRPL36 MRPL4 MRPL45 MRPL50 MRPL58 MRPS10 MRPS15 MRPS18B MRPS22 MRPS30 MRRF MRTO4 MSANTD2 MSANTD3 MSH2 MSH3 MSRB3 MTF2 MTHFD2 MTIF2 MTM1 MTMR1 MTMR9 MTRR MTSS2 MUC1 MYCBP2 MYDGF MYEF2 MYO10 MYO6 MYO9A NAA10 NAA25 NAAA NADK NAMPT NANP NAV2 NCAPG NCAPG2 NCK1 NCSTN NDST1 NDUFA8 NDUFC2-KCTD14 NDUFS6 NECAP2 NEDD4 NEK1 NEK6 NEO1 NETO2 NF2 NFIA NFIB NFIX NFKBIB NHEJ1 NIPA2 NKAPD1 NKIRAS2 NKTR NLK NLN NMD3 NMRAL1 NMT2 NOL11 NOL8 NOLC1 NONO NOP58 NOX4 NPAT NPPB NPR3 NQO1 NR3C1 NRIP3 NRP1 NSD3 NSDHL NSUN2 NSUN4 NT5E NUAK2 NUCKS1 NUCLEOLIN NUDCD1 NUDT21 NUDT4 NUP107 NUP210 NUP35 NUP37 NUP93 NXF1 OCRL OGA OGFRL1 OPHN1 ORC4 ORC5 OTUD4 OVCA2 OXCT1 OXTR P4HA2 PA2G4 PAFAH1B2 PAIP1 PAK1IP1 PALLD PAM PARD3 PARD6B PARG PARL PARP4 PAWR PCGF3 PCM1 PCYT2 PDCD1LG2 PDCD2L PDCD4 PDE8A PDGFA PDGFRB PDHA1 PDIA3 PDIA6 PDK1 PDLIM1 PDP1 PDPR PDRG1 PDS5A PDS5B PDZD8 PEMT PER3 PES1 PEX11B PFKP PGAM5 PGF PGK1 PGM2L1 PGRMC1 PGRMC2 PHACTR2 PHAX PHF5A PHF6 PHKB PHLPP2 PHPT1 PI4K2B PIGG PIGW PIK3R1 PIM2 PIP4K2A PITHD1 PITRM1 PKD2 PKM PLAC8 PLAT PLCE1 PLEC PLEK2 PLEKHA1 PLEKHA2 PLEKHO1 PLIN2 PLK4 PLPP3 PLPP4 PLS1 PLS3 PLXNA3 PLXNB2 PMAIP1 PMEPA1 PMP22 PNO1 PNPT1 POGZ POLR1C POLR2D POLR2F POLR2H POP4 PPHLN1 PPP1R13L PPP1R15B PPP1R2 PPP2R5A PPP3CA PPP3CB PPP4C PPP4R2 PRC1 PRCP PRDX4 PRDX6 PREB PRELID3B PRICKLE2 PRIM2 PRKAA1 PRKAA2 PRKAB1 PRKAR1A PRKAR2B PRNP PRORP PRPF40A PRPS1 PRPS2 PRPSAP1 PRPSAP2 PRR11 PRRG1 PRSS23 PRUNE2 PRXL2A PSAP PSAT1 PSG1 PSMB2 PSMB3 PSMB6 PSMC3IP PSMD3 PSMD7 PSMD9 PSME3IP1 PSMG1 PTBP2 PTCD3 PTEN PTK2 PTMS PTPMT1 PTPN21 PTPRJ PUF60 PUS7 PWP1 QRSL1 QTRT1 RAB10 RAB27A RAB31 RAB5B RAB6A RAB6D RABEPK RAC2 RAD1 RAD17 RAD21 RAD50 RAE1 RALGPS2 RANBP1 RANBP6 RAP1GDS1 RAP2C RAPGEF2 RASA1 RASAL2 RBBP7 RBFOX2 RBL2 RBM14-RBM4 RBMS2 RBMS3 RBP7 RBPJ RCAN1 RCC1 RCC1L RCL1 RCOR3 REEP3 REEP4 RER1 REST RFC1 RFC2 RFC4 RFC5 RFWD3 RFX5 RFX7 RGMB RGS4 RHOB RHOBTB3 RHPN2 RIC1 RICTOR RIMOC1 RIOK3 RMI1 RNASEH1 RNF114 RNF115 RNF138 RNF144B RNF145 RNF149 RNF20 RNF213 RNF217 RNF8 ROBO1 ROCK2 RP2 RPE RPF2 RPIA RPL10 RPL11 RPL12 RPL19 RPL23 RPL27 RPL27A RPL35 RPL35A RPL37 RPL37A RPL5 RPL6 RPP40 RPS24 RPS4Y1 RPS8 RPS9 RRM1 RRP7A RSPRY1 RSRC1 RTCB RTF1 RTF2 RTL8A RTL8B RTL8C RWDD2B S100A10 S100A11 SACK1G SACS SAMD12 SAMD8 SAMD9 SAMTOR SAT1 SATB1 SCAMP1 SCAMP2 SCARB2 SCFD2 SCML2 SCO1 SCRN1 SDC3 SDHB SDHD SEC14L1 SEC22C SEC23B SEC24B SEC61B SECISBP2L SECTM1 SEH1L SELENOI SELENOM SELENOS SELENOT SEMA3A SEMA3D SEMA7A SENP2 SEPHS2 SERPINB8 SETD7 SF3B3 SFMBT2 SFRP1 SGCB SGK1 SGPL1 SH3BP5L SH3D19 SHARPIN SHC1 SHCBP1 SHISA2 SIK1 SIMC1 SIRPA SLAIN2 SLC10A3 SLC16A1 SLC19A1 SLC19A2 SLC20A1 SLC22A5 SLC25A11 SLC25A13 SLC25A19 SLC25A32 SLC25A33 SLC25A36 SLC25A37 SLC25A6 SLC26A2 SLC30A4 SLC30A5 SLC36A1 SLC36A4 SLC37A3 SLC38A2 SLC39A1 SLC39A13 SLC41A2 SLC44A2 SLC4A2 SLC66A1 SLC6A6 SLC75A1 SLC8A1 SLC9A6 SLCO3A1 SLCO4A1 SLIT3 SLTM SLX9 SMAD3 SMAD6 SMARCAD1 SMC1A SMYD5 SNAPC3 SNRNP27 SNRNP40 SNRPB SNRPC SNTB2 SNU13 SNUPN SNX1 SNX11 SNX12 SNX25 SNX33 SNX5 SNX9 SOD1 SPAG9 SPARC SPG11 SPG21 SPIN4 SPPL2A SPRED1 SPTBN1 SPTLC1 SPTLC3 SRA1 SREK1 SRP72 SRPRA SRPRB SRSF10 SRSF11 SSNA1 SSTR1 ST3GAL2 STARD3 STC2 STIM2 STK10 STK38 STT3A STXBP3 STXBP5 SUCLG2 SULF2 SUMO3 SUN1 SUPT20H SURF2 SUV39H1 SUZ12 SV2A SVIP SYF2 SYNC SYNCRIP SYNGR2 SYNJ2 SYTL4 TAB2 TACC1 TACC3 TADA3 TAF10 TAF12 TAF1D TAGLN TANC2 TAPBP TARS1 TASOR TAX1BP1 TBC1D1 TBC1D15 TBC1D25 TBC1D2B TCEAL4 TCF12 TCF19 TCF7L2 TENM2 TES TEX10 TFDP2 TFE3 TFRC TGFB1 TGFB1I1 TGFBI TGFBR2 THBD THG1L THOC2 THOC7 THUMPD3 TIMCC TIMM22 TIPARP TJP1 TJP2 TLE3 TLK1 TLN1 TM2D2 TMED3 TMEM106C TMEM123 TMEM131L TMEM158 TMEM164 TMEM165 TMEM167B TMEM171 TMEM184C TMEM222 TMEM38B TMEM39A TMEM47 TMEM54 TMLHE TMOD2 TMOD3 TMSB10 TNFRSF10B TNFRSF12A TNIK TNPO1 TNPO2 TNS3 TOE1 TOMM22 TOP2B TOX TP53BP1 TP53BP2 TP53I3 TPM1 TPR TRAK2 TRAPPC11 TRAPPC2L TRIM16 TRIM27 TRIM59 TRIP10 TRIT1 TRMT2B TRMT6 TRPC4 TRPM7 TSN TSPAN14 TSPAN3 TSPAN5 TTC4 TTK TUBA1A TUBA4A TUBGCP4 TUFT1 TUSC3 TVP23C TWF1 TXLNG TXNDC12 TXNDC15 TYW3 U2AF1 U2SURP UACA UBA1 UBB UBE2A UBE2Q2 UBE2Z UBE3A UBE3B UBL3 UBL4A UBN1 UBOX5 UBP1 UBR7 UBTD2 UCHL1 UCP2 UGDH UGT8 UMPS UPF3A UQCRC2 URI1 USP11 USP15 USP32 USP34 USP38 USP9X USP9Y UTP25 UTRN UTY VAMP3 VAMP7 VARS1 VASN VBP1 VMA21 VPS13C VPS25 VPS26B VPS28 VPS39 VPS4A WBP1L WDFY2 WDFY3 WDR12 WDR3 WDR33 WDR44 WDR46 WDR53 WDR54 WDR70 WDR77 WIPI1 WIPI2 WSB2 XPO7 XPOT XRCC5 XRCC6 YME1L1 YRDC YWHAQ ZBTB11 ZBTB33 ZBTB35 ZC3H11A ZC3H15 ZCCHC17 ZDHHC9 ZEB1 ZFAND1 ZFHX4 ZFY ZKSCAN8 ZMIZ1 ZMPSTE24 ZMYM1 ZMYND11 ZNF106 ZNF275 ZNF300 ZNF326 ZNF506 ZNF518B ZNF592 ZNF626 ZNF644 ZNF711 ZNF740 ZNF8 ZNF804A ZNF827 ZNFX1 ZNG1E ZNHIT6 ZNRD2 ZPR1 ZRANB2 ZSWIM6 ZW10 ZYG11A ZZZ3

Column: 12672_2025_4207_MOESM1_ESM.xlsx-modules_significance-MEyellow
Genes (215): AAAS ACOT2 ACTR10 ADORA2B ALDH1L2 ANAPC7 ANGPTL4 ANP32A APEX2 APOBEC3B AREL1 ARF6 ARGLU1 ARHGAP35 ARIH1 ATAD1 ATP6V1C1 ATXN3 BAG5 BCAR3 BICC1 BLCAP CALCOCO2 CALM1 CCNQ CDC23 CDC42BPB CDCA4 CENPA CEP128 CEP55 CFL2 CHD2 CHMP2A CHMP3 CLN6 CNN2 COPZ1 COX15 COX5A CPSF2 CUTC DCAF5 DDX24 DHRS13 DICER1 DLGAP5 DLST DNAJA2 DNAJC18 DNASE1L1 DUSP4 ECT2 ELK3 EPAS1 EPS8 ETS1 EXOSC1 EXT1 FADS2 FAM120C FBLN1 FERMT2 FGF5 FHL2 FKBP14 FKBP8 FN1 FRMD6 FUT8 GADD45A GAS2L3 GAS6 GHITM GNPNAT1 GPAA1 GREM1 H1-0 HECTD1 HIF1A HINFP HNRNPA2B1 HOOK3 HSDL2 HYCC1 IDH2 IER3 IGFBP4 IK IL10RB ITGA5 ITM2A ITPK1 KCNMA1 KIAA1191 KLHDC2 KTN1 LAMC1 LARS1 LGMN LMBRD2 LPAR1 LRP10 MAGED1 MAP4K5 MAPK1IP1L MAPRE1 MARK3 METTL2A METTL3 MFSD6 MGLL MGME1 MICOS13 MMP14 MPP7 MSN MT1E MYADM NABP1 NBR1 NCBP2 NFKB1 NFKBIA NIN NIP7 NIPSNAP1 NNMT NR2F2 NUCB1 OGFOD1 ORC6 OS9 PAIP2 PALS1 PARP2 PCNX1 PCNX4 PDLIM5 PDLIM7 PHACTR4 PLXNA2 PNMA1 PPDPF PPP1CC PPP2R2B PPP5C PQBP1 PSEN1 PSME2 PTGES3L-AARSD1 PTPN12 PTPN9 PTPRS PVR RACGAP1 RACK1 RB1CC1 RBM23 REXO2 RHOT1 RNF130 RPP30 RPS19BP1 RUSC2 SAMD4A SAV1 SCFD1 SDC4 SERPINH1 SETD3 SFXN1 SH3RF1 SLC27A2 SLC30A6 SLC39A14 SLU7 SNAI2 SNX6 SOS2 SPOCD1 SPTLC2 SQSTM1 SRGN ST13 STAG2 SYNJ2BP TACSTD2 TARDBP TDP1 TFDP1 THOC3 TINF2 TM9SF1 TM9SF2 TMED10 TMED9 TMEM97 TNC TRAF3 TRAPPC6B TRIP11 TTC33 TTPAL UBE2D2 UBQLN2 UTP6 VEGFC VMA12 VPS35L VPS52 WDFY1 ZBTB1 ZFP36L1 ZYX

Column: 12672_2025_4207_MOESM1_ESM.xlsx-modules_significance-MEturquoise
Genes (1560): AACS AAGAB AAR2 AATF ABCF1 ABCF2 ABCF3 ABHD5 ABITRAM ABLIM1 ACLY ACP1 ACVR2A ADAMTS6 ADARB1 ADI1 ADIPOR1 ADK ADM ADNP2 ADPRS ADRM1 AEBP2 AFAP1L1 AGO1 AGPAT2 AGPAT5 AGTRAP AHCY AHCYL1 AIP AJUBA AK1 AK2 AK4 AKAP1 AKAP12 AKIRIN1 AKR1B1 AKT2 AKTIP ALDH18A1 ALDOC ALG11 ALG2 ALG3 ALG9 ALKBH3 ALKBH5 ALKBH8 AMIGO2 AMOTL1 AMOTL2 AMZ2 ANAPC1 ANAPC4 ANKRD28 ANO10 ANP32B ANXA1 ANXA2 AP1M1 AP3D1 AP3M2 AP3S1 AP5M1 API5 APOOL APP APPBP2 ARAP2 ARCN1 ARF4 ARFGEF2 ARFIP1 ARFIP2 ARHGAP1 ARHGAP26 ARHGEF7 ARHGEF9 ARL6IP4 ARL6IP5 ARLN ARPIN-AP3S2 ARRDC3 ARRDC4 ASAH1 ASB6 ASF1A ASF1B ASH2L ASNS ATAD2 ATAD3A ATAD3B ATF7IP ATG10 ATG13 ATG4A ATG5 ATL2 ATMIN ATOX1 ATP11C ATP13A3 ATP1A1 ATP1B1 ATP5F1D ATP5MC1 ATP6V1B2 ATP8B1 ATPSCKMT ATXN10 AVPI1 AXL B2M B3GALNT1 B4GALT2 BAG6 BAIAP2L1 BASP1 BAZ2A BCKDHA BCKDHB BCL7A BDNF BICD2 BID BLVRA BMAL2 BOLA2 BPNT2 BRD2 BRI3BP BRWD3 BSG BTD BTG3 BUB1 BUB1B BYSL C17orf75 C21orf91 C2CD5 C5orf24 C5orf63 C8orf33 C9orf78 CAD CADM4 CAP2 CAPZA2 CARNMT1 CARS1 CASP6 CASP7 CAV1 CAVIN1 CBL CBLL1 CBR1 CBR4 CBX6 CCDC117 CCDC43 CCND1 CCNG1 CCNY CD2BP2 CD320 CD47 CD63 CD99 CDC20 CDC5L CDC6 CDCA3 CDCA8 CDCP1 CDH6 CDIPT CDK12 CDK4 CDK5 CDK5RAP1 CDK5RAP2 CDK6 CDK7 CDK9 CDT1 CENPK CENPN CEP15 CEP78 CERS2 CETN2 CFAP97 CGAS CGGBP1 CHAF1A CHAMP1 CHCHD1 CHD1L CHD6 CHEK1 CHERP CHID1 CHLSN CHMP1A CHORDC1 CHRAC1 CHRM3 CHRNA5 CHSY1 CIAO2A CIAO2B CISD1 CIZ1 CKS1B CLCC1 CLCN3 CLDN1 CLEC16A CLINT1 CLIP4 CLPTM1 CLPTM1L CLTB CLU CLUH CMAS CMIP CMTM3 CMTM7 CMTR1 CNIH4 CNOT11 CNOT9 CNP CNPPD1 CNPY3 COA7 COIL COL12A1 COLGALT1 COMMD1 COMMD4 COMMD8 COMT COPB1 COPB2 COPRS COPS2 COPS7A COQ2 COTL1 COX10 COX17 CPAP CPD CPE CPNE3 CPSF3 CPSF7 CPZ CRBN CRCP CREB3L1 CREG1 CRKL CRLF3 CRYAB CRYZ CS CSDE1 CSGALNACT2 CSNK1E CSNK2A3 CSTF2 CSTF2T CTDNEP1 CTDSPL2 CTSC CTSZ CUL3 CUL5 CUTA CYB5R1 CYB5R3 CYC1 CYFIP2 DAZAP1 DBNDD2 DBNL DBR1 DCBLD2 DCK DCPS DCTN5 DCTN6 DCUN1D4 DCUN1D5 DCXR DDAH1 DDX10 DDX20 DDX27 DDX31 DDX5 DDX52 DDX54 DDX56 DEAF1 DENND10 DENR DEXI DHDDS DHFR DHRS1 DHX16 DHX33 DHX37 DHX8 DIPK1A DIPK2A DKC1 DLAT DMAC2 DNAAF5 DNAJA1 DNAJC11 DNAJC13 DNAJC15 DNAJC3 DNAJC5 DNM2 DNMT1 DNTTIP1 DOCK4 DPF2 DPM2 DPP3 DPP9 DPY19L1 DPY19L4 DPY30 DRAM1 DROSHA DSP DTD1 DTWD2 DUSP5 DUT DVL3 DYNC2I2 DYNLL1 DYNLL2 DYNLT1 DYNLT3 DYRK1A EAPP EBPL ECPAS EDF1 EDIL3 EDN1 EEF1A1 EEF1A2 EEF2 EEFSEC EFCAB14 EFEMP1 EFNB2 EFTUD2 EID1 EIF1AX EIF2AK1 EIF2B4 EIF2B5 EIF2S3 EIF3A EIF3B EIF3C EIF3F EIF3G EIF3L EIF4A1 EIF4A3 EIF4B EIF4H EIF5AL1 ELAC2 ELAVL1 ELF2 ELOA ELOB ELOVL6 ELP1 EMC1 EMC10 EMC2 EMC3 EMC4 EMC7 EMC8 EML4 EMP2 ENDOD1 ENO1 ENTPD4 ENTPD6 ENTPD7 EOLA2 EPB41L2 EPG5 EPM2AIP1 ERAL1 ERAP1 ERCC4 EREG ERP44 ESD ETF1 ETFA ETFDH ETFRF1 ETHE1 ETV4 EVI5 EXOC1 EXOC2 EXOC3 EXOSC10 EXOSC2 EXOSC8 EXOSC9 EYA3 F3 FAF1 FAM107B FAM120A FAM120AOS FAM149B1 FAM162A FAM169A FAM171B FAM91A1 FANCI FAR1 FARSA FBL FBN2 FBXO21 FBXO25 FBXO45 FBXW2 FDFT1 FEZ2 FHOD3 FIBP FIGNL1 FJX1 FKBP15 FKBP1A FKBP4 FLNC FLOT2 FMNL2 FNBP4 FOXJ3 FPGS FRG1 FTSJ3 FUBP3 FUNDC1 FUNDC2 FUS FXN FXR2 FYN G0S2 G3BP1 GABARAP GABARAPL2 GABRE GADD45B GALC GALNT13 GALNT6 GAN GAPDH GAPVD1 GATAD2A GATC GCNT1 GCSH GDAP2 GDE1 GDNF GEMIN4 GEMIN5 GET3 GFPT1 GGH GGNBP2 GIGYF2 GINS2 GJC1 GLA GLB1 GLE1 GLRX GLT8D1 GLUD1 GMPS GNA12 GNAI2 GNB4 GNG12 GNPAT GNPDA2 GOLM1 GOLPH3 GORASP2 GOSR1 GOT2 GPALPP1 GPATCH8 GPBP1L1 GPI GPKOW GPN2 GPN3 GPR107 GPR108 GPR137C GPRC5A GPT2 GPX8 GRB2 GRN GRSF1 GRWD1 GSK3A GSPT1 GSS GSTK1 GTF2A2 GTF2F1 GTF2F2 GTF2H3 GTF3A GTF3C2 GTF3C4 GTF3C5 GUCD1 H1-3 H2AC19 H2AC21 H2AX H2AZ1 H2BC14 H3-3A H3C15 H4C6 HACD1 HADH HADHA HAPSTR1 HASPIN HAUS4 HDAC8 HEBP2 HELZ HERC4 HEXA HGS HIBADH HIF1AN HIPK1 HIRA HJURP HLA-B HM13 HMGB1 HMGB2 HMGB3 HMGCR HMGCS1 HMGN4 HNRNPH2 HNRNPK HOXC8 HPF1 HS2ST1 HS6ST1 HSBP1 HSD17B10 HSD17B12 HSD17B4 HSDL1 HSP90AA1 HSP90AB1 HSP90B1 HSPA13 HSPA1A HSPA1B HTRA2 HYOU1 IAH1 IARS1 ICE1 ICMT IER2 IFI27L2 IFNGR1 IFNGR2 IFT22 IGBP1 IGF2BP1 IGF2BP2 IGFBP7 IL11 IL18 IL1RAP ILF3 ILK IMMT IMPDH1 IMPDH2 INSIG2 INTS11 IPO11 IPO4 IPO5 IPO7 ISCA1 IST1 ISY1 ITGB1BP1 ITGB5 ITM2B ITPR3 JMJD6 JRKL JTB JUP KAT2A KBTBD4 KCMF1 KCNK2 KCNQ5 KCTD9 KDELR2 KDELR3 KDM1A KDM4A KHSRP KIAA1143 KIF18B KIF2C KITLG KLF10 KLHL11 KMT2A KNSTRN KNTC1 KRABD4 KRT18 KRT19 KRT34 KRT7 KRT8 KRTCAP2 KXD1 LACTB LAGE3 LAMB3 LAMP1 LAMTOR3 LAP3 LAPTM4B LARP1 LARP6 LBR LDLRAD3 LDLRAP1 LEO1 LEPROTL1 LIF LIFR LIG3 LIN7C LMNB2 LONP1 LPCAT1 LPCAT3 LRP1 LRRC41 LRRC47 LRRC8A LSM1 LSM12 LSM14A LSM3 LSM4 LTAP1 LTBR LY6G5B LYN LYSMD3 LZIC M6PR MAEA MAGEF1 MAL2 MANEA MAP1LC3B2 MAP2K2 MAP2K3 MAP3K20 MAPKAP1 MARCKS MAST2 MATN2 MB21D2 MBOAT7 MBTPS2 MCFD2 MCM3AP MCM5 MCM7 MCTS1 MCUB MDH2 MDM2 MDN1 MEAK7 MED1 MED27 MED28 MED4 MEPCE METTL14 METTL6 MFN2 MGARP MGAT5 MGST2 MICB MICU2 MID1 MIER1 MINDY3 MIOS MKNK1 MKRN1 MKX MLEC MLF2 MLH1 MLLT11 MLX MMD MOB1A MORC3 MORC4 MORF4L1 MORF4L2 MPC1 MPV17 MPV17L2 MRFAP1L1 MRPL1 MRPL2 MRPL24 MRPL33 MRPL37 MRPS14 MRPS2 MRPS21 MRPS26 MRS2 MSANTD4 MSL3B MSMO1 MTCH1 MTDH MTHFD1L MTMR12 MTMR2 MTMR6 MTOR MXRA8 MYBBP1A MYBL1 MYG1 MYL12B MYL6 MYO19 MYSM1 N4BP2L2 NAA35 NABP2 NADK2 NAT10 NCBP1 NCLN NDUFA1 NDUFAF1 NDUFB11 NDUFB4 NDUFC1 NDUFS2 NEDD1 NEGR1 NEK4 NELFB NELFCD NET1 NEXN NF1 NGRN NHERF1 NIBAN1 NIBAN2 NIPAL1 NIPBL NLE1 NME7 NMT1 NOC2L NOG NOL10 NOL6 NOL9 NOM1 NOP10 NOP2 NOP53 NPC2 NPTN NREP NSF NSFL1C NSL1 NSMF NSUN5 NT5C3B NTMT1 NUBP1 NUDC NUDT3 NUF2 NUFIP2 NUP155 NUP188 NUP205 NUP214 NUP50 NUP58 NUP98 NUS1 NUSAP1 NUTF2 NXT2 OAZ1 OCIAD1 OCIAD2 ODC1 ODF2 OLA1 OLR1 OPTN ORC1 OSGEP OSMR P2RX5 P3H2 PABIR1 PABPC1 PABPC4 PACS1 PAGR1 PAICS PAK2 PAK4 PAPSS1 PARN PARP6 PBDC1 PBK PBX3 PCBP2 PCCB PCLAF PDCL PDGFC PDHB PDHX PDIA4 PDIK1L PDK3 PDLIM4 PDSS1 PDXDC1 PEG10 PELP1 PERP PFAS PFKL PFN1 PGGT1B PGM1 PGM2 PGM5 PHB2 PHC3 PHGDH PHIP PHLDA2 PIAS1 PIAS4 PIGB PIGC PIGF PIK3C2A PIK3R3 PITPNA PKN2 PKP2 PLAGL2 PLAU PLCG1 PLCXD1 PLEKHM1 PLEKHM2 PLK2 PLP2 PLXNA1 PMF1 PMM2 PMPCA PNN PNPLA4 POFUT1 POGLUT2 POGLUT3 POLA1 POLDIP2 POLDIP3 POLE3 POLH POLR1A POLR1B POLR2B POLR2C POLR2E POLR3H POLRMT POMP POMT1 PON2 POPDC3 POR PPIAL4G PPIB PPIF PPIP5K2 PPM1G PPME1 PPP1R14B PPP1R15A PPP2CB PPP2R1B PPP6C PPT1 PRDX5 PRICKLE1 PRKAG2 PRKCSH PRKX PRMT1 PRMT3 PROS1 PRPF4 PRPF6 PRR13 PRR5L PRRC2B PRSS12 PRXL2B PSG2 PSG3 PSG4 PSG5 PSG7 PSG9 PSMA4 PSMB7 PSMB8 PSMB9 PSMC3 PSMC4 PSMD10 PSMD11 PSMD2 PSMD5 PSMD8 PSME3 PSMF1 PSPH PTBP3 PTGES3 PTMA PTP4A2 PTPA PUM1 PUM2 PUS7L PWP2 PXDC1 PXDN PYGB PYGL QKI QPCT QSOX2 RAB11A RAB13 RAB21 RAB32 RAB35 RAB3GAP1 RAB5C RAB8A RAB8B RABGAP1 RABGEF1 RABL6 RAD23A RAD23B RAD51 RAD54L RAI14 RAMAC RANBP3 RAP1B RAPH1 RAVER1 RBBP6 RBBP8 RBL1 RBM14 RBM15 RBM18 RBM19 RBM22 RBM24 RBM28 RBM3 RBM5 RBMS1 RBMX2 RCC2 RCN1 RCN2 RELL1 REPIN1 RETREG3 RFC3 RFK RFTN1 RHBDD2 RHEB RIF1 RIOK1 RIOK2 RLF RNASEH2A RNF10 RNF126 RNF168 RNF181 RNF182 RNF19A RNF26 RNF40 RNFT1 ROR1 RPL13A RPL15 RPL18 RPL18A RPL3 RPL7L1 RPRD1B RPS15 RPS23 RPS6KA3 RRAS RRN3 RRP1 RRP12 RRP1B RRP36 RRP8 RSL1D1 RSU1 RTCA RUFY2 RUMY2 RUNDC1 RUNX2 RUVBL2 RWDD4 S100A6 SACK1D SAE1 SAFB SAFB2 SAMD4B SAMM50 SAP30BP SARAF SART3 SATB2 SBNO1 SCAF4 SCAF8 SCARB1 SCD SCHIP1 SCLT1 SCMH1 SCP2 SCYL1 SDAD1 SDCBP SDF4 SEC11A SEC14L2 SEC16A SEC24A SEC62 SEC63 SEL1L3 SELENOK SEMA3C SEPHS1 SERBP1 SERP1 SERPINB6 SERTAD2 SERTAD4 SET SETMAR SETX SF1 SF3A1 SF3A3 SFPQ SFSWAP SFXN3 SGF29 SGMS2 SGTA SH2D4A SH3BGRL SH3GL1 SHISA5 SHMT1 SHMT2 SHPK SIGMAR1 SIK2 SIKE1 SKIC3 SKIL SKP2 SLC12A4 SLC15A4 SLC1A5 SLC20A2 SLC23A2 SLC25A1 SLC25A10 SLC25A12 SLC25A14 SLC25A20 SLC25A22 SLC25A24 SLC25A28 SLC25A39 SLC27A4 SLC29A1 SLC2A1 SLC30A7 SLC30A9 SLC31A1 SLC35A3 SLC35B1 SLC35C1 SLC35F2 SLC35F6 SLC35H1 SLC39A7 SLC4A7 SLC50A1 SLC5A3 SLC5A6 SLC71A2 SLC9A7 SLFN11 SMAD7 SMAD9 SMARCA1 SMARCA4 SMARCD1 SMARCE1 SMC5 SMCR8 SMIM15 SMNDC1 SMPD4 SMS SMU1 SMURF2 SMYD4 SNAP23 SNAPIN SND1 SNRNP70 SNX4 SNX7 SOCS5 SON SORD SPCS1 SPCS3 SPECC1 SPECC1L SPIN1 SPIRE1 SPNS1 SPOP SPPL3 SPR SPRYD7 SRD5A1 SRF SRI SRM SRP9 SRPK1 SRRM1 SRSF1 SRSF4 SRSF8 SRSF9 SS18L2 SSBP2 SSR1 SSR3 SSR4 ST6GALNAC6 STARD13 STARD3NL STARD7 STAT1 STAT6 STK26 STK35 STK4 STMN1 STOM STRAP STRBP STRIP1 STX12 STX16 STXBP1 STXBP6 SUCLA2 SUGT1 SUPT5H SURF4 SYAP1 SYMPK SYT14 SZRD1 TACO1 TAF2 TAF9B TBC1D13 TBC1D19 TBC1D20 TBC1D5 TBC1D9 TBCE TBCEL TBL1X TBL1XR1 TBL2 TCEAL1 TCEAL6 TCEAL9 TCF25 TCOF1 TCTN3 TEAD4 TECR TENT2 TENT4A TERF1 TEX30 TFAP2C TFIP11 TFPI TGFB2 TGFBRAP1 TGM2 THAP4 THOC5 THOP1 THRAP3 THRB THUMPD1 THY1 THYN1 TIAM1 TIMM17B TIMM44 TIMM50 TIMM8A TIMP3 TIPIN TIPRL TK1 TK2 TLCD3A TLCD4 TLE4 TLK2 TLL1 TLR4 TM7SF3 TM9SF4 TMBIM4 TMBIM6 TMCO1 TMED2 TMEM147 TMEM161B TMEM184B TMEM185A TMEM201 TMEM203 TMEM209 TMEM214 TMEM215 TMEM218 TMEM245 TMEM263 TMEM64 TMEM87A TMEM98 TMTC3 TMX4 TNFAIP1 TNFRSF11B TNFRSF21 TNPO3 TOB1 TOB2 TOMM40 TOMM70 TOP3A TOR1B TP53 TPCN1 TPI1 TPP2 TPT1 TPX2 TRA2A TRA2B TRAF2 TRAF6 TRAM1 TRAP1 TRIM14 TRIM24 TRIM28 TRIM32 TRIM33 TRIP13 TRIP4 TRIR TRMT1 TRUB2 TSC22D3 TSEN15 TSLIG3A TSPAN13 TSPAN15 TSR1 TTC14 TTC17 TTC27 TTC3 TTF2 TTI1 TTL TTLL12 TTLL4 TUBB2B TUBB4B TUBB6 TUBG1 TUFM TULP3 TXLNA TXNDC11 TXNDC5 TXNL1 TXNL4B TXNRD1 U2AF2 UBA2 UBA3 UBA6 UBALD2 UBE2E1 UBE2E2 UBE2J1 UBE2K UBE2M UBE2S UBE2T UBE4A UBIAD1 UBQLN1 UBR1 UBXN7 UCHL3 UCK1 UFC1 UGGT1 UHRF1 ULBP3 UNC119B UNG UPF1 UPRT URB1 USP1 USP10 USP12 USP24 USP25 USP28 USP31 USP39 USP4 USP46 USP47 USP7 USPL1 UTP11 UTP18 UTP20 UTP3 UXT VAMP8 VAPB VAT1 VCF1 VCPIP1 VDAC2 VDAC3 VPS11 VPS13A VPS26C VPS29 VPS33A VPS35 VPS36 VPS37A VPS45 VPS53 WARS2 WASF2 WASHC4 WBP4 WDR36 WDR4 WDR41 WDR43 WDR48 WDR5 WDR55 WDR7 WNT5B WRAP53 WWTR1 XAB2 XIAP XPNPEP1 XPO4 XPO5 XRCC4 XRN1 XRN2 YAP1 YARS1 YBX1 YBX3 YDJC YIF1A YIPF5 YIPF6 YKT6 YPEL5 YWHAG YY1 ZBED5 ZBTB34 ZBTB43 ZC3H18 ZC3H7A ZC3HAV1 ZDHHC17 ZDHHC18 ZDHHC2 ZDHHC7 ZER1 ZFAND3 ZFAND5 ZFAND6 ZFP1 ZFR ZFX ZFYVE16 ZFYVE9 ZMYM2 ZMYND19 ZNF207 ZNF215 ZNF286A ZNF512 ZNF622 ZNF676 ZNF768 ZNF776 ZNF808 ZNF813 ZNF814 ZNF93 ZWILCH

Column: 12672_2025_4207_MOESM1_ESM.xlsx-modules_significance-MEpink
Genes (160): ABCC4 ACACA ACOX1 AFF4 ANKHD1 ANKRD40 AP2B1 APEX1 ATP11A ATP6V1D BEX1 BTAF1 C12orf57 C14orf119 CANX CASP3 CCNE2 CDKN3 CELF1 CHURC1 CNIH1 CPSF6 CUL4A DAD1 DDX6 DHCR24 DHCR7 DIAPH1 DUS1L EFNA5 EIF1 EIF2B2 ELL2 ELOVL4 ELOVL5 ENO2 ENY2 ERG28 ERH FAF2 FAM53C FARP1 FASN FBXW11 FMC1-LUC7L2 FN3KRP FNIP1 GNG5 GRPEL2 GTPBP1 GTSE1 HDAC3 HDDC2 HELLS HMGXB3 HMOX1 HNRNPAB HSPA4 IFITM1 JKAMP KAT7 KDM3B KIF20A KIF20B KPNA2 LAPTM4A LMNB1 LRRC40 LSS MACROH2A1 MADD MCM3 MED13 MED24 MED6 MGAT1 MINPP1 MMS19 MNAT1 MT1X MTX3 NAA20 NAE1 NCAPD2 NCAPH NEDD8 NIPAL3 NPLOC4 NUP54 OBI1 PABPN1 PANK3 PGAM1 PGAM4 PHF3 PIGS PIGY PIP4K2B PLEKHB2 POLE2 POLE4 POLR1D POLR2A POLR3A POLR3F PPP2CA PPP2R3C PRELID1 PSMA3 PSMA6 PSMB5 PSMC1 PSME1 PSME4 PURA RAB34 RANBP9 RANGAP1 RAP1A RBM27 RDX RFXANK RPL36AL RPS4X RTRAF RUFY1 SELENOW SIRAL1 SLC16A3 SLC25A5 SLC38A6 SMG5 SMIM8 SNRPB2 SREBF2 SRP54 SRP68 SRSF5 SRSF7 STAT3 STK38L SUPT6H TCEAL8 TCERG1 TM9SF3 TMA16 TMEM127 TMSB4X TNKS2 TOP2A TPD52L2 TRIM25 TSPAN6 UFM1 USP5 VRK1 WAPL WBP2 ZDHHC16 ZNF124

Column: 12672_2025_4207_MOESM1_ESM.xlsx-PM2_5_overlap_Mfuzz_genesDiff-Overlap_MfuzzUP_GSE158954UP
Genes (77): ABCC2 ACER3 ACOT13 AKR1C1 ALAS1 AMDHD1 AMPD3 ANXA10 BEX2 BTG1 C2orf76 CDKN1A CEBPA CHST11 CLGN CLMP EGR1 EIF5A2 EMP1 FAM167A FOXN2 GADD45A GJB2 GRB10 GSAP IL1A IL24 IQSEC1 KDM7A KIAA1549 KLF4 LPAR5 LRP12 LURAP1L MXD1 NCF2 NDRG1 NFAT5 NFXL1 NTN4 PDGFA PI3 PMAIP1 PNPLA1 POPDC3 PPEF1 RAB11FIP5 RRAGD S100A9 SDC4 SEL1L3 SERPINB2 SERTAD2 SLC22A15 SLC2A1 SLC2A13 SLC2A3 SLC48A1 SLC7A11 SNX10 SNX16 SPAG4 STC2 STEAP1 STEAP2 SWI5 TGFA TMEM38B TOX2 TRIB3 TTC7B UBN2 WASF2 WBP2 ZC3HAV1L ZNF460 ZNF770

Column: 12672_2025_4207_MOESM1_ESM.xlsx-PM2_5_overlap_Mfuzz_genesDiff-Overlap_MfuzzDOWN_GSE158954DOWN
Genes (57): ASB9 BACE2 BST2 BTN3A3 CACNA2D3 CASP1 CD24 CDK2AP2 CNN3 CRELD2 CRIP2 CYP24A1 DAB2 DDX23 DEPDC7 EDIL3 ELMO1 FBLN5 FBN2 FKBP7 GAS1 GBP1 GMPR HEG1 HMCN1 HSPA2 IGFBP7 IGSF10 INHA KIF20A LGALS3BP LGSN MAGED1 MARCKSL1 MYD88 MYPN NAPA NEGR1 NME7 NPR3 OLFML2A PAPLN PDE3A PDIA4 PLAT PLEKHA2 PRG4 RHOBTB1 SAMHD1 SCARA3 SEMA6D SERTAD3 SLFN11 SPARC STEAP4 TNFSF13 TNNC1

Column: 12672_2025_4207_MOESM1_ESM.xlsx-GSE14385_diff_Cluster3_7-Up
Genes (27): ACTA2 AEN AHRR ASTN2 B3GALNT1 DNAJA4 EDIL3 EEF1A2 FAM229B FDXR FGF2 FGF21 GAREM2 GBE1 INHBE MDK MSRB2 RARRES2 RBM24 ROR2 RPS27L STAC TIMP4 TRIAP1 TTC39B UCP2 VCAN

Column: 12672_2025_4207_MOESM1_ESM.xlsx-GSE14385_diff_Cluster3_7-Down
Genes (72): ALPP AP1M2 ASMTL BORA C19orf33 CCT5 CD24 CDC25B CDH1 CDH3 CDK6 CLDN7 COL8A1 CTSD CXorf38 CYB5D1 DDX39A DHCR24 DLK2 DSP EBPL EFHD2 EPCAM ESRP1 ETHE1 EVA1C FXYD3 GAS1 GYS1 H2BC12L ITPA JUP KAZN KLK5 KRT13 KRT19 KRT5 LAMB1 MAL2 MARCKS MCC MRRF MUC1 NEK6 NMU NT5E PKP3 PLPP3 PMM2 PPL PPP1R14C PSG6 PTOV1 RAB25 RBM47 S100A14 S100P SERTAD3 SFRP1 SLC38A6 SLC5A6 SLPI SOX9 SPINT1 SPINT2 TFPI2 TLR4 TMEM109 TNFAIP3 TRMT6 TSPAN13 UCHL3
